Paper: PMC8223061
Source: Rummagene, which extracts columns of genes from supplementary tables. Genes are given as human symbols even where the study used another organism, and not in the table's order.

Column: DataSheet_1.docx-0-WNT
Caption: a list of top attributes; 4. using a combination of 0–12 top attributes ( **Supplementary Table S1**)  Click here for additional data file
Genes (11): ADGRL3, DLX3, FZD10, NKD1, NOL4, PAX3, PDE11A, PGM5, TMEM132C, TMEM51, WIF1

Column: DataSheet_1.docx-0-SHH
Caption: a list of top attributes; 4. using a combination of 0–12 top attributes ( **Supplementary Table S1**)  Click here for additional data file
Genes (12): ATOH1, CPNE4, GLRA1, KCNA5, NDP, NEUROG1, OTX2, PEX5L, RPGRIP1, RSPO3, STX3, ZFHX4

Column: DataSheet_1.docx-0-Group_3
Caption: a list of top attributes; 4. using a combination of 0–12 top attributes ( **Supplementary Table S1**)  Click here for additional data file
Genes (10): ARHGEF28, GABRA5, MAB21L2, NPR3, PAPPA2, PAX6, PPP2R2B, RASGRF2, ROBO3, THNSL2

Column: DataSheet_1.docx-0-Group_4
Caption: a list of top attributes; 4. using a combination of 0–12 top attributes ( **Supplementary Table S1**)  Click here for additional data file
Genes (12): BARHL1, CA4, DDX31, GRM8, LMX1A, NID2, RBM24, SIX1, SIX6, SNCAIP, ZIC2, ZIC5

Column: DataSheet_1.docx-6-Gene_symbol
Caption: a list of top attributes; 4. using a combination of 0–12 top attributes ( **Supplementary Table S1**)  Click here for additional data file
Genes (6): EMX2, IMPG2, KHDRBS2, NPR3, RBM24, WIF1
